Paper: PMC10043241
Source: Rummagene, which extracts columns of genes from supplementary tables. Genes are given as human symbols even where the study used another organism, and not in the table's order.

Column: fimmu-14-1162607.nxml--Roles
Caption: The role of the YTHDF2 in cancersMETTL35’UTR–EGFR3’UTRCDSFOXC2METTL14PIK3CBSOX4SOX2, SMAD7, and MYCALKBH5FTOmTORC2PFKP and LDHB
Genes (25): METTL14, NUCB1, HOXB13, MYC, PDGFC, FTO, THBS1, POU5F1, DAPK3, USP4, CBS, SACK1D, ATF4, IRS1, BTG2, FYN, STEAP3, AXIN1, UBXN1, CDKN1B, YAP1, ALKBH5, PER1, DAPK2, ASS1

Column: fimmu-14-1162607.nxml--Target_mRNAs
Caption: The role of the YTHDF2 in cancersMETTL35’UTR–EGFR3’UTRCDSFOXC2METTL14PIK3CBSOX4SOX2, SMAD7, and MYCALKBH5FTOmTORC2PFKP and LDHB
Genes (10): EIF3C, FZD7, PDK4, FOXM1, PHLPP2, HINT2, ARHGEF2, EGFR, CDCP1, ADAR

Column: fimmu-14-1162607.nxml--Cooperative_m6A_regulators
Caption: The role of the YTHDF2 in cancersMETTL35’UTR–EGFR3’UTRCDSFOXC2METTL14PIK3CBSOX4SOX2, SMAD7, and MYCALKBH5FTOmTORC2PFKP and LDHB
Genes (8): METTL14, SOX4, FOXC2, EGFR, METTL3, FTO, ALKBH5, PIK3CB
